Paper: PMC12829788
Source: Rummagene, which extracts columns of genes from supplementary tables. Genes are given as human symbols even where the study used another organism, and not in the table's order.

Column: pone.0340425.s004.xlsx-DSP_DNP-Unnamed_0
Genes (254): ACOD1, ACTA1, ACTC1, ACTG2, ACTN2, ADGRG5, ADIPOQ, AGBL1, AICDA, AKAP5, ANK1, APBB1IP, APOBEC2, ARHGAP4, ARHGAP9, ARL5C, ART1, ATP1A2, ATP1A3, ATP2A1, B3GALT5, BANK1, BASP1, BATF, BCAT1, BCL2A1, BFSP2, BPIFA1, BTK, C2, CA14, CAB39, CASQ1, CAV3, CCL19, CCL8, CCR6, CCR7, CD180, CD19, CD22, CD28, CD4, CD40, CD53, CD72, CD79B, CEACAM20, CFB, CHGB, CHRDL2, CKM, CKMT2, CLEC17A, CMYA5, CNR2, COL9A3, CORO1A, COX6A2, CP, CPA6, CR2, CRYAB, CSN3, CXCL5, CXCR5, DEFB4A, DENND1C, DES, DHRS7C, DOCK2, DTNA, DUOXA2, DUSP2, EEF1A2, EGLN3, ELL3, ENTPD8, FBP2, FCAMR, FCER2, FCMR, FCRL1, FERMT3, GAL, GAP43, GCSAM, GIMAP6, GPR174, GRAP, GSC, HCLS1, HOXA3, HOXB2, HRC, HSH2D, HSPB7, HUNK, HVCN1, ICOS, IKZF1, IKZF3, IL21R, IL2RA, INPP5D, IRF8, ITGAD, ITGAL, ITGBL1, JSRP1, KBTBD12, KCNA7, KCNC3, KLHL41, KLHL6, KY, LAG3, LAMP3, LDB3, LGI2, LIMD2, LIPF, LMOD2, LMOD3, LPXN, LRRC14B, LTA, LTB, MAP4K1, MB, MS4A1, MSLN, MUC13, MUC5AC, MX2, MYBL1, MYBPC1, MYF6, MYH1, MYH15, MYH2, MYH6, MYH7, MYH8, MYL1, MYL11, MYL2, MYL3, MYLK2, MYOC, MYOM2, MYOM3, MYOT, MYOZ1, MYOZ2, MYOZ3, NAPSA, NCF2, NEB, NLRC3, NMRK2, NRAP, NTNG2, NUGGC, NXPE2, NXPE4, OBSCN, OTOR, P2RY10, P2RY8, PAX5, PCLAF, PERM1, PI16, PIF1, PIK3CD, PIP, PLEK, POU2F2, PPP1R3A, PRR32, PTPN7, PTPRC, PTPRCAP, PYGM, RASGRP2, RCSD1, RGS13, RHOH, RPL3L, RUMY1, RYR1, SASH3, SBK2, SCG2, SCIMP, SDS, SEPTIN1, SGCG, SIT1, SLAMF6, SLC5A5, SLC9B2, SLN, SMPX, SMTNL1, SMYD1, SNX22, SP100, SPI1, SPIB, SPMIP7, SRL, SYNPO2L, SYPL2, TBX21, TCAP, TCF21, THRSP, TIMD4, TLR10, TMEFF2, TMOD4, TNF, TNFRSF13C, TNFRSF18, TNFSF13B, TNNC1, TNNC2, TNNI1, TNNI2, TNNT1, TNNT3, TOX2, TPH1, TPM2, TRAF3IP3, TRIM55, TRIM72, TRPM2, TTN, UBD, UNC45B, VAT1L, VIP, VNN1, VNN2, WAS, WDFY4, WIPF1, ZBTB32, ZC3H12D, ZMYND10, ZNF831

Column: pone.0340425.s004.xlsx-DSP_FMDVneg_DNP_FMDVneg-Unnamed_0
Genes (11): ADRA1A, CAB39, CSN3, HUNK, KRT3, KRT6C, KRT76, LIPF, OTOR, RPTN, ZMYND10

Column: pone.0340425.s004.xlsx-DSP_FMDVhighpos_DSP_FMDVneg-Unnamed_0
Genes (353): A2ML1, AANAT, ABCA12, ACSBG1, ADA2, ADAM19, ADGRG5, ADM5, ADORA2A, AFF3, AGPAT4, AHNAK2, AHSG, AKAP5, AKR1B1, ANKRD35, AP3B2, APBB1IP, APOE, ARG1, ARHGAP25, ARHGAP4, ARHGDIB, ARHGEF4, ARHGEF6, ARL5C, B4GALNT3, BANK1, BASP1, BATF, BCL2A1, BCL7A, BFSP2, BIK, BIN2, BTK, CALHM1, CARD11, CARMIL2, CASP7, CCDC50, CCL19, CCL20, CCL26, CCR7, CD22, CD300LB, CD37, CD38, CD4, CD40, CD48, CD53, CD83, CD84, CD86, CDSN, CEACAM19, CEND1, CERS4, CES2, CES3, CHMP4C, CHP2, CHST1, CIITA, CLDN17, CLGN, CNFN, COL17A1, CP, CR2, CRCT1, CRNN, CST7, CTLA4, CTNNBIP1, CXCL8, CXCR4, CYBB, CYFIP2, CYP2C18, CYSRT1, DAPL1, DENND1C, DGAT2, DKK1, DLX3, DMKN, DOCK2, DOK3, DSC2, DSC3, DSG1, DTX1, DUSP14, DUSP2, ECRG4, EFNA3, EGR2, EGR3, EHD3, ELL3, ELOVL4, ENTPD8, EPSTI1, ERAP2, ERO1B, ESRP2, EVI2B, EXOC3L4, F5, FABP4, FABP5, FADS6, FAM25A, FCHO1, FCMR, FCRL5, FERMT3, FMNL3, GIMAP5, GJA1, GJB2, GJB6, GNPDA1, GOLT1A, GPR157, GPR174, GPRIN2, GPRIN3, GRAP, GSAP, GSDMC, HCLS1, HHEX, HPS3, HR, HVCN1, IFITM1, IGF2BP3, IGFBP2, IGFL1, IGSF3, IGSF9, IKZF1, IKZF3, IL10, IL16, IL36A, IL36G, IMPA2, INPP5D, IRAG2, IRF8, ITGA4, ITGAL, IVL, KANK1, KCNC3, KLC3, KLHL5, KLHL6, KLK12, KLK14, KLK6, KLK7, KLK8, KPRP, KREMEN1, KRT1, KRT10, KRT3, KRT35, KRT76, KRT78, KRT79, KRTDAP, KYAT1, KYNU, LAG3, LAMP3, LAPTM5, LCE3C, LCP1, LGALS7B, LIMD2, LIPK, LORICRIN, LPAR3, LPXN, LRRC20, LRRK2, LTA, LTB, LY75, LYL1, LYN, LYPD5, MAP4K1, MEF2C, MFSD2A, MICAL1, MMP7, MMP9, MUSK, MYBL1, MYO18B, MYOM1, NAIP, NAPSA, NCF1, NCF2, NCF4, NCKAP1L, NEIL1, NHSL1, NLRC3, NMU, NOD1, NQO1, OTUB2, PABPC1L2A, PALM3, PAQR5, PAX1, PCDHGA8, PCSK6, PDLIM2, PGLYRP2, PIANP, PIK3CD, PIP4K2A, PITX1, PKP1, PLA2G4B, PLA2G4F, PLCG2, PLEK, PNLIPRP3, PNPLA1, POU2F2, PPP1R16B, PRKCB, PROKR1, PROM2, PSORS1C2, PTPRCAP, RAC2, RASGRP1, RASGRP2, RASSF2, RCSD1, RFTN1, RGS18, RHOH, RIPOR2, RNF152, RNF224, RNF225, RPTN, RUNX3, S1PR2, S1PR3, SACK1A, SACK1C, SASH3, SBSN, SCIMP, SDCBP2, SDR16C5, SELE, SELL, SEPTIN1, SEPTIN5, SEPTIN6, SERPINB10, SERPINB12, SH2B2, SH3KBP1, SIT1, SKAP1, SLAMF6, SLC17A7, SLC34A3, SLC46A2, SLC4A9, SLC6A15, SLC9A5, SLC9A7, SLC9B2, SMAP2, SMPD3, SMPDL3B, SNX10, SNX20, SNX22, SOCS1, SP100, SP140, SPINK5, SPINK7, SPOCK2, SRGN, SSTR1, STK17B, SULT2B1, SUSD2, SV2A, SWAP70, SYK, TAFA5, TBXA2R, TGM1, THEM5, TIFA, TIMD4, TLR10, TLR7, TLR8, TMEM40, TMEM45B, TMEM79, TMPRSS13, TMSB10, TNF, TNFRSF4, TOX, TOX2, TPBGL, TRAF3IP3, TRANK1, TRIM34, TRPM2, TRPV3, TSPYL5, UACA, UBD, UGT1A1, UGT1A6, UNC5A, UPP1, VAV1, VSIG10L, VSIG8, VWA2, WAS, WDFY4, WDR59, WDR76, WIF1, WIPF1, ZNF831
